Paper: PMC6579890
Gene lists read by software from the paper's tables and supplementary files (Rummagene). Names were converted to human gene symbols, whatever the organism studied; row order is not kept.

Column: fimmu-10-01313.nxml--Genes
Caption: and CD68 (Figures 6D–F). Correlation coefficients and p-values for each relationship are reported in **Table 1**  Statistics for mRNASeq correlation analysesCD274CD8APDCD1LAG3PDPNCD68PDGFAPDGFB
Genes (8): CD274, CD68, CD8A, LAG3, PDCD1, PDGFA, PDGFB, PDPN
